Source: Rummagene, which extracts columns of genes from supplementary tables. Genes are given as human symbols even where the study used another organism, and not in the table's order.

Genes (65): LPP HMG20A ANK1 ARL15 KCNQ1 ZFAND6 PROX1 GRK5 GIPR CILP2 IGF2BP2 SLC16A13 TLE4 JAZF1 THADA RBMS1 KCNK16 MC4R PEPD ZMIZ1 TMEM154 FTO SGCG MTNR1B DUSP9 RBM43 FAF1 CCND2 ANKRD55 SRR PRC1 TCF7L2 ST6GAL1 LAMA1 KLF14 ADCY5 BCL2 GCKR GPSM1 CDKAL1 ARAP1 MPHOSPH9 BCL11A ZBED3 NOTCH2 MACF1 TLE1 VPS26A PTPRD MAEA HMGA2 DUSP8 UBE2E2 TMEM163 BCAR1 ZFAND3 ADAMTS9 DGKB SPRY2 KLHL42 SLC30A8 TP53INP1 RASGRP1 COBLL1 AP3S2
Column: pcbi.1005816.s017.xlsx-GWAloci-Unnamed_1
Caption: **S4 Table**  72 T2D GWAS intervals that do not include monogenic and syndromic diabetes genes.(XLSX)  Click here for additional data file

Genes (32): ABCC8 INSR PDX1 HNF1A NEUROG3 BLK KCNJ11 HADH RFX6 CEL GATA4 PPARG WFS1 EIF2AK3 SLC2A2 HNF1B GLUD1 NEUROD1 KLF11 PTF1A PAX4 ALMS1 INS LMNA UCP2 HNF4A GCK CISD2 MNX1 CEP290 GLIS3 GATA6
Column: pcbi.1005816.s016.xlsx-mono-Unnamed_1
Caption: **S3 Table**  List of monogenic and syndromic diabetes genes.(XLSX)  Click here for additional data file

Genes (2219): ANKRD11 SLC19A1 NAT1 MUC1 RBP4 SLC16A5 GSTO1 SLC25A28 BCKDK NPC2 RARRES2 HADH LIPK JSRP1 PZP GNAS HCN4 DESI1 GCDH SERPINB2 ADIPOR1 NMS TK2 CEBPB PIP4K2A NEU4 CPT1A IGF1R SIK3 GCAT RLN2 OSBPL7 SERPINH1 ERO1A ELOVL3 ADHFE1 ADCYAP1R1 GBE1 NUDT13 UGT2B4 FABP6 FHL1 SLC19A3 ASNS GRHPR ABCA2 ACAA1 SLC16A6 DHODH APOM ANGPTL6 CYP46A1 CPM NAA40 DNPEP LARP1B NUDT7 MARS2 TAT RUNX1T1 PYY ADARB2 ESD SLC35B3 TMEFF1 SCIMP FAM20C MPST UROC1 GOT1L1 MAT1A NFE2L1 MTRF1L EPRS1 A2ML1 STARD6 QRFP TMEM184A RDH12 PITPNB NFIL3 BKGD ABCA8 ACP3 CYP2U1 SERPINA4 WFDC2 THNSL1 SLC25A30 VAT1L ELOVL1 SLC25A15 BHMT XIRP2 ALDH2 CYP4V2 CREB5 MMP23B SERPINF1 PUS7 C1QBP HYKK SERPINB13 GPX1 SDC3 ALOX5AP CSH1 NMU PCSK1N STARD3 ENOPH1 RARS2 DHRS4 CYP17A1 TBC1D4 FPGS ALDH6A1 CRYZ PLIN2 CYB5B ADIG SLC2A3 CD320 EPHX3 DDO DUT ADO ABCD1 SUFU IDO2 MVK DDTL IGFALS PRPSAP2 MTHFR PASK CLTCL1 GSS PEX10 KTI12 GLRA3 DHDH ECH1 SC5D A1BG PLA2G2E NT5C1B-RDH14 ABCB7 MAU2 PTPN1 ABCG1 PLEKHA8 SULT1E1 SCAF1 MSR1 SEPSECS PCYT2 LACTB FAM114A2 NPY4R PSKH1 ADH6 ADORA1 DPP10 SULT1A1 PEX11G ADAT2 PRCP APOA5 ACBD5 LRP8 PLAC1 RASSF2 THG1L SIGMAR1 STRADB DLK1 CLCN3 THRSP SERPINE3 BTD VLDLR PROKR1 SAT2 PON2 DALRD3 DMBX1 UBIAD1 RRM2B ASPA CIDEC PEX19 HDC MCHR2 NT5C3A YPEL5 ADH1A ALPP BHLHE23 HDAC3 APIP BMAL2 PRKAA1 CAV1 SLC37A4 FDXACB1 CYP4A22 LIPA CTRC SOCS2 SHMT2 SELENOW AKR1C4 CBR3 IL21R PPARGC1B NT5C RTN4IP1 PXYLP1 ACOT13 ILKAP ADRB3 SLC52A2 RIOX2 CTRB1 QTRT1 ERG28 GART RCAN2 PNPLA7 PHIP ME1 ACAP3 GK5 ARG1 TUB PER2 FGL1 SEZ6 CREG1 ZBTB25 MYOZ1 PAM QTRT2 PDP2 PCTP ITIH3 YPEL4 CRHR2 TSKU SLC10A1 HIP1R ACCS SLC35A2 RPS6KA3 SORCS3 ALDH5A1 SERPINB4 PHEX ITIH1 STARD4 CYP27B1 CPTP RPTOR CYP2A13 FAHD1 MLYCD HIF1AN PLA2G4E PMCH PSG11 CYP2R1 PAH MIGA1 SLC5A2 PLA2G7 ACSM2A PIP5KL1 TYSND1 SELENBP1 TARS2 KCNA6 LRIG1 TNFRSF19 AIMP2 LIAS NAGA LSR MEP1B IQGAP2 PTGIS ARPP21 HHATL LPIN2 MTA1 APOC2 SUOX DHX40 GLRX2 BDH1 ADH4 GUK1 GPX8 ACAD10 GMPR2 TMEM176B NPFFR2 LRP2BP TRERF1 NPFF AADAT TUG1 PPP1R17 TRMU SESN2 ALDH3B1 SERPINE2 SLC2A11 PSG2 PTER MKKS MRAP APOBEC2 HCRTR1 SLC25A17 GATM DCTD TMEM176A CDO1 MBOAT7 PRSS3 CBS KLF3 TM4SF5 BHLHE40 CYP3A4 LPL HABP2 SLC10A2 AADACL4 MUCL3 IDH2 MARK4 FABP2 NME3 LARP1 CDADC1 CYP11B1 ABCG5 APOF APOBEC3H GMPR SPINK1 SCP2 GH2 UGT1A7 MMACHC SNRK SLC27A2 IDH1 HADHB GKN2 NR1D1 NR1H3 INSIG2 QPRT FOLR1 RETN SERPINB5 GOT1 SLC20A1 AOC1 MBTPS1 PLD4 ITPKA HACL1 CXCL14 SERPINB10 SOAT2 CRHR1 TXN HAVCR2 GCM1 ACAT2 SLC35A4 SLC2A4 P2RY13 ACSS2 CALCB DARS2 APEH NUDT12 BMAL1 ATP8B4 LRP1 PSG9 PHOSPHO2 PLEKHM2 LRRC47 LARP4B C8G SLC16A4 SEC14L2 CYP2E1 IL4I1 TK1 AARS1 CYP2C18 ADAT1 LIPI NR0B2 MINDY1 PTPRD AOX1 APOE ACOT2 GRB14 CBR4 UGT2B17 PDILT TBC1D1 CMPK2 TPGS2 HACL2 GCLC HSPBAP1 AK1 CARS1 SLC27A3 MGST1 HCRTR2 PUS7L RNF169 SLC49A4 WDR88 MARK3 IRS2 TRIM39 SREBF1 LARS2 PLD2 INPP1 UGT2B28 ZFP62 DGAT2L6 SLC2A8 ANGPTL4 PDE8A ENPP3 HMGCS2 DLG2 PPP1R3D PPIP5K2 LRG1 PDHB EBF1 ENPP6 NXPH4 KMO SORBS1 GHR MTHFS CGAS GLYCTK GLTP CRTC1 PPME1 AOC3 SERPINB1 MARK2 AMY2B PEX11A TCN2 TMUB1 HEPACAM AK8 APOC1 ARPC2 DNASE1L2 CLPSL1 OMP PYCR3 DLST CH25H ABHD11 FGGY SULT1C4 NAPRT HGD TARDBP OGDHL KYAT3 TMEM97 MCCC2 TIMP2 NQO2 SLC35B4 ABCG4 HACD2 STAC CBY1 MFSD2A OLAH ACCSL BHLHE41 CSH2 SLC16A3 NPHP3 ACAT1 CYP2S1 UGT1A6 UCP3 EHHADH HSD17B8 DRG1 ANG CILP TM4SF19 SDR16C5 SULT2A1 NPY SAA2 SLC17A5 PANK1 XBP1 NMRK1 BBOX1 GSTA2 ACSS3 PLPP4 NOX3 PITPNM2 CYP2D6 HMGA2 BUD23 FTO CHKB UCP2 GNPAT IMPDH2 GPT FLAD1 ART5 PAPSS1 GCGR SLC19A2 PNLIP IDH3G IDI2 PNRC2 PLA2G4D AGAP2 SRD5A3 CSTB RIMKLA EPM2AIP1 CPT1C TXNRD1 PSG6 GNG7 HSD3B2 APOH ABCB9 NUDT2 GLRA2 SIK2 SVOP CDA GPX4 ARRDC3 YARS1 AHCYL2 SRR PRG4 NT5C3B SLC35A3 SAA4 BRD2 HSD17B14 ORM2 NOXRED1 FARS2 PRODH HSD17B6 HMGN3 DPP9 COQ2 GPM6A CPE MTHFD2L LYPD5 CKM HAAO WARS2 SLC27A1 TSR3 NMUR2 IZUMO1R LIPT1 PDXK CGB5 AWAT2 LGSN HPGD ANOS1 YPEL2 PHGDH GPR39 ELOVL5 TMEM165 LIPJ SEMA5B NPC1 IDI1 ADA2 MTNR1B AHR CTU1 MLN PPM1K PSG3 UGT2B10 AK4 AMMECR1 MMP19 ASIP DDHD2 PRODH2 CFHR4 APCS EPHA1 EIF2AK4 TXNRD3 AGPAT3 PLA2G2D PLA2G2A FMO3 BAAT GSTM2 PMVK PNPLA1 CBX6 EGLN2 ALOX5 NT5M MST1 CELA3B ALDH18A1 AGMAT CPA1 APOBEC3C MOGAT1 UMPS QPCTL ADK POR MRI1 OGFRL1 APLNR GLUL PPY PIP4K2C SERPINB8 ALDH9A1 RTBDN TPGS1 PCMTD1 MVP DPP4 DHTKD1 CPS1 SPATA19 FARSB CYP4F11 COQ3 VARS1 MEGF10 ENPP1 TLCD3A NNMT CDC37L1 ACSBG2 MSRB1 SMARCB1 ASS1 PPP1R3F SCAP HPN SLC23A1 CYP3A7 SERPINB9 MTR NADSYN1 CYP2C8 GPAM TAC3 PDHX KLB PAFAH2 C2CD2 MCCC1 NT5DC1 PLAGL2 PEMT TYMS SPAG1 GMPS NCOR2 HYI EDF1 IL20RB LIPN TMLHE HIBADH UGT1A9 ABCE1 PLAA ACP1 GLYAT ISX WFDC5 C4BPA ARL6 SLC2A1 CYP4F3 TBC1D2B CES5A KCNA3 COMT ACBD3 PLIN4 SULT1A4 APOBEC3F CYP2B6 PEX1 ACSM5 PDSS2 TXNIP NDST3 AMY1B VTN MTTP AMD1 ISM2 ZACN GPD1L HSD17B4 LARP7 GLUD1 GSTT2 TDO2 GSK3A CA14 AKR1B10 RLN3 ATOH7 AFM PRLH CARS2 OSBPL6 INSIG1 LACTBL1 ASPSCR1 UPP2 PSG1 MAT2B GGT7 DPYD HRH3 RBP5 SULT2B1 ANGPTL2 TXNDC12 CPT1B CFAP91 MDH1B PLA2G12B NUAK1 ST18 GLYATL1 TRNAU1AP LECT2 PDLIM7 GDF3 LRP2 INSR ADH7 EEFSEC TTR CLOCK CYP3A5 PLSCR5 SGIP1 FDX1 DPP8 PLA2G15 PPT1 SCLY CRLS1 AADACL3 FITM1 GGACT PEX11B EPM2A SUCLA2 GPR68 ZNF593 PER3 CPN1 NSUN2 DBT SESN3 LIPG MAOB APRT DAO NICN1 CHM LPCAT3 PPP1R3B SPP2 IKZF5 OXCT1 CNDP2 KYNU PDHA2 ID4 OXLD1 CD200R1L GHSR MED13 HPD CD59 FAM20A AKR1D1 PGF AGPAT1 C9 CREBBP GSTA5 SELENOV SHBG GPX2 NMB PRKAG3 TLR5 PDHA1 TYW5 IBA57 CA13 EMC10 SERPINB12 DLAT ACOT9 PEX12 GPD1 ABCA13 PTGR2 BPNT1 METTL1 PLSCR3 NMBR IPMK TTPA XDH TFF1 LCLAT1 DECR1 VWA5A ACSM1 C4BPB IRS1 ITIH4 SORCS2 YPEL3 SLC25A16 ADAM8 LARP4 GALR1 SRD5A1 CYP2J2 MTO1 FDFT1 THEM5 MTERF2 AZGP1 GSTM1 CYB5R5 METTL2A PNLIPRP1 GADL1 WDR47 BLTP1 HMGCS1 ATP8A2 HARS2 CYP4B1 NR5A2 CYP11B2 NEGR1 COX10 CRAT PPP1R15B CYP4A11 ABCA7 ACSM3 AZIN1 AMMECR1L IGFBP5 PECR PM20D2 GLS2 ALDH1L1 PDK3 FIS1 SIRT6 PRMT3 PLPP3 BBS9 TMEM68 NTS TXNRD2 FFAR1 PANK4 GALC CBLIF INPPL1 HPRT1 LACTB2 PGS1 SLC25A24 KCNC1 GAPDH SULT1B1 PRKAA2 ETNK1 ZBTB20 ALKBH8 GPAT2 HSD3B7 HSDL2 CAMKK2 AS3MT GCLM AMT NPC1L1 PEX3 BCAT1 LIPH RRM2 PPP1R3A PLA2G2C CES4A C2CD2L UEVLD GPBAR1 ACADS NME6 OPCML TMEFF2 PMP2 PEX16 FNDC5 PGP LRP10 LRP12 RBP7 SPNS2 SELENOH AASDH CHIA PITPNA PCK1 GPD2 INSL4 CARTPT SMOX NCOA3 CCK PLA2G4B PM20D1 REPS2 FARSA XAGE2 TMEM184C RNH1 MAOA CETN1 SOAT1 HAGH PLA2G6 CUBN FGF21 LPIN3 LIPM HMGCL OSBPL8 CSAD AKR7A3 AK2 GNMT DNAJC12 CNDP1 MOCS2 ELK4 RAI1 FABP7 ART3 HSD17B3 NIPBL CHKA FOXQ1 ACLY NOS3 CLPSL2 MTMR14 PEX2 PDPR PDYN PRKAR2B ANKRD26 BCKDHB SOCS3 PLSCR1 RETREG3 SLC35A5 ACOX3 FASN DPYS HSD17B11 ABCD4 DHCR24 TCN1 SERPINI2 SLC25A47 CNMD NT5DC3 PKLR PRTFDC1 STK32A LRRTM1 CYP24A1 GPT2 MAP4K5 SEPTIN8 GRP SLC46A1 LDHD NUAK2 AGRP TARS3 GAMT OCA2 RORA CD200 PXMP4 CELA3A C8A PCMT1 PIPOX TPK1 MTRR ATRN F12 CNBP SHMT1 IPPK GRIP2 ACY1 ETHE1 PTGR1 LGALS4 DIO2 ITIH5 ALDH7A1 ALDH4A1 PON1 CD36 MGLL PSG5 FAXDC2 CA7 SREBF2 CYP2W1 RDH8 ADI1 TRIP10 ACP5 SRL IAH1 PEX5L ACACB RDH11 GLS AMDHD1 SLC25A21 ACBD7 CLSTN2 TNIK SH3PXD2B PREP IQGAP3 DIO1 ACSM4 HNF4A ABCB1 AGXT2 LIN28A GOT2 PSG4 HSD17B2 KARS1 ADRA1B MINDY2 COL18A1 RORB LMBRD1 HSD17B1 ABCC4 FAHD2B FMO2 ELAVL3 RFK ACY3 LYRM4 MDH1 HADHA SLC38A10 SLC35F6 SUCLG2 PRKAB1 CYB5R2 AMBP CYP7B1 CAD SPART GTPBP3 PAICS PHF6 PON3 GPR12 HAGHL PISD CRY1 PCMTD2 TTC8 HGFAC AMPD3 GCKR APOB VIPR2 RDH5 ITLN1 HELLS FAHD2A ACAD11 SSB MTHFD1L UCN NPR3 ATP11C ZBTB2 ABCB5 AK7 SLC16A8 HVCN1 ERP27 OAZ2 PEX6 BBS12 IGFBP3 CLTRN IMPA2 APLN UGT1A10 ACADVL MIGA2 MALL PRADC1 PSIP1 UCP1 RDH16 AMACR MOGAT3 PNPO COASY SAT1 NPY5R ABCD3 PPA1 PCED1A FKBP15 NME1-NME2 PDE10A SULT1C2 ACMSD LDLR GPBP1 INS LIPT2 PLA2G4C CARNS1 ADAR CA3 FAP CKB CRP USF1 FMO4 ZSCAN22 PRSS1 SIAE AGPAT4 ABHD5 SLC16A2 ECHDC1 GSTM4 DHRS9 SIM1 ACAA2 ABHD14A-ACY1 TMEM144 CYSLTR1 EBPL SPRN LEP CYB5R3 AARS2 ACSS1 PSTK FNIP1 SIRT5 AMY1A BSPRY GSTM5 ABCC9 UGT2B15 STXBP4 TECRL HDHD3 SDR42E1 TULP4 LCAT GGT5 DESI2 SLC2A7 GLUD2 PPCS ABCA9 MAPRE3 DHRS3 POMC APOA2 GGPS1 CYP2A6 AGPAT2 ABCA12 FLVCR1 TCEAL9 LDHA ACADM ZNF219 PARS2 TIMELESS PDK2 ABCA5 CRTC2 VGF PCYOX1L EIF4EBP1 AKT2 NFS1 NT5C1A ADH1B SQLE CYP39A1 GHRHR DGAT2 RGS4 CYB5R1 TCF23 LBR SMTNL1 DYDC2 ACBD4 AANAT PUS3 MTARC1 ABCA6 GGT1 UGDH ACSL6 SPNS1 RPE65 SPINT2 CAB39 LRRC19 NMNAT1 GPX7 IARS2 LIPF ACADL FOLR2 GLRA1 ADCY10 TMEM135 GC WTAP PCCA UPP1 APOBR OSBPL1A ECI2 ATP5IF1 FAAH GPR50 ALDH1L2 PNOC CPA2 CYP27A1 COQ4 ABCB4 SMTN AKR1C1 SLC52A3 LARS1 CA5A PPIP5K1 CCL25 EVI2B MAPDA BST1 ANKRA2 RAB6B BBX RECK APMAP GRM5 GSTA1 MTARC2 MOCS3 MC4R TMPRSS15 SCAPER PLSCR2 UCK2 NPY2R UNC79 NPY4R2 WDR4 NR1D2 NDOR1 CLYBL SLC23A2 NPW NTF4 SIRT1 DGAT1 RSAD1 DARS1 FABP1 FSD1 MTHFD1 SCD LTC4S SERPINA3 SLC25A25 AADACL2 SLC6A8 PNMA1 SLC25A32 RAI2 NQO1 SNX5 CTF1 GPX6 HIBCH ADARB1 HTR6 WDTC1 SLC2A6 L2HGDH NDUFAF6 IMPA1 OSBPL5 PNP FDXR CDH23 GKN1 PRKAG2 ETNPPL PEAR1 TPMT CMPK1 TUSC1 MBOAT1 NMNAT2 AGPAT5 PNPLA2 CCDC33 CYP2C19 CTHRC1 DHFR2 QPCT FLOT2 SDS AOC2 DMGDH PNPLA3 SERPINA9 AK5 BSG ANKRD18B ZNF571 HRH1 ESRRA ALDH1B1 IGF1 COQ6 DDAH1 PLIN3 AKR1A1 RAB40B PPARD GULP1 RRAS2 KPTN LONP2 GLRX OSBP CRYL1 TM4SF4 FAM20B ADCYAP1 PI3 PTDSS1 OPLAH MSRB3 FAH AKR1C3 D2HGDH PNLIPRP3 SERPINI1 ITPRID2 NARS1 PKNOX2 PXT1 PITPNC1 GSTP1 MSRB2 TSR2 CRY2 SMS DDI2 USF2 GAD2 AMY1C MGAM CRYZL1 PHYHD1 MCHR1 LTA4H URM1 ABCG8 GSTK1 PAGE4 HSD11B1 STARD5 FAM117B STOML1 FABP3 TIMD4 CYP4F8 SLC25A2 PHYH GSTA3 FMO1 SVEP1 UCK1 BSX PLIN5 MECR GCSH METTL6 ME2 KCNJ11 OPA3 CREG2 DRG2 ECHDC2 SERPINA11 NPFFR1 FAAH2 CS VNN1 ACOX1 SLC2A12 DGKD HDGFL2 NUCB2 NME8 TFF2 NPAS2 KLF15 PER1 TNFRSF21 SLC35D1 SLC25A29 PUSL1 CYP2A7 IVD SLC30A5 SLC52A1 KDM3A CSPG4 TM4SF18 SERPINA7 GGTLC2 ALDH1A3 MTPN ABCA1 PDK1 EVI2A SLC25A20 CHPT1 NXPH1 PDE3B MIER1 PTRH2 IP6K3 ACOT12 GRIN2D WFDC8 BHMT2 CES3 APPL1 BCAT2 APOBEC1 STARD3NL PROK1 NT5C1B NEIL1 PLA2G4F SLC18A3 PEX14 HBP1 BCO1 SEC24A LRRC25 SERPINB6 IL9 SMPD1 PPP1R3C SERPING1 TECR TTLL4 GPR21 OGFR SNX20 ABCA4 FOLR3 GRPR LRAT UGT2B11 GALR3 CYP2C9 NPL FAR2 FITM2 DDC CA9 IGFBP6 CRTC3 AMPD1 SORCS1 CA1 ADAT3 DCLK2 MC3R GPR42 ABCC12 PLTP APOBEC3D MYSM1 LDLRAP1 NAT2 FDPS SLC25A4 C8B PCSK9 GNB1L PLA2G3 UGT2B7 ACOXL EBP ALDH3A1 CHIT1 CTPS2 ADIPOR2 SULT1A2 ECI1 IGFBP2 SP5 MBD5 APOBEC4 IAPP AGT SLC25A1 INMT CYB561 TMEM91 GCN1 NADK2 DOK1 BAG3 SELENOI ACO2 TAFAZZIN OSBPL9 AGXT PAFAH1B3 LEPR CYP7A1 CYP26C1 SLC2A10 MBOAT2 PLA2G1B AFMID CST7 GFRA2 CIDEB GPR26 ADSS1 PEX13 ABCG2 CYP3A43 AASDHPPT ADRB1 LPCAT2 F13B HSD17B12 ECHS1 DSG3 ALDH1A1 CYP51A1 HPGDS UGT1A4 SULT1C3 CETP HSD17B10 ODC1 OXCT2 CYP8B1 SERPINA12 GNG3 PDSS1 AK3 RBP2 GALR2 AASS WARS1 NPY1R SLC2A2 ORM1 CYP4F2 RPRD1B HARS1 AHCY LGI1 CYP4F12 IDE PLPP1 TYW1 GFM1 STARD10 PTRHD1 WDR37 HMGB1 YRDC SELENOT A1CF SLC22A1 LRP3 PLSCR4 CCDC80 AADAC DHCR7 APOA4 RETSAT ASL NPBWR2 UGT1A8 CYP2F1 CYP11A1 PSPH ATP8B1 FCGRT OAT RGN PTGDS ABCF2 CAB39L APOC3 TM4SF1 PSAT1 MARF1 OTC EPHX4 ARL11 GYS2 CBR1 EARS2 MYO6 PLVAP LRRC49 CEACAM18 SARS1 GGCT ADAM12 ACSBG1 LIN9 FICD HNMT PEX26 PPARA DBI GYS1 SLC23A3 NPPA ABHD15 CDIPT ITGBL1 HPX PYCR1 ZFAND5 KHDRBS1 ACSL3 ACADSB ALDH3A2 ELOVL7 NTPCR GPRC5C COL2A1 SCN3A CA8 SUCO SIK1 CTRB2 FMO5 AEBP1 GUCY2C DHRS2 SLC35B2 SERPINE1 LGALS14 GGT6 UCN3 GK ITIH2 CDS1 RNF10 G6PC3 CKMT1A CKMT1B SAAL1 CA6 HMGCR ABCC1 ARG2 PANK3 TMEM163 XAGE3 CYP1B1 CHID1 NME7 PPCDC PLA2G12A SLC27A6 DCK GP2 SERPINB7 CES1 SERPINA6 SST SDR42E2 WRAP73 SAR1B CPT2 SHPK KYAT1 NAGS S100A12 COQ5 OXSM HTD2 MC2R SP2 PLD3 CPAMD8 QARS1 LDHAL6A FAM114A1 RAI14 CAST AHNAK PTGES ENOX2 CUZD1 UGT1A1 GK2 LRRN3 CYB5A EEF1E1 SARS2 TRPC3 MARS1 ZNF106 SCARB1 AMPD2 GAST NCOR1 PXMP2 NT5DC2 PNPLA6 DLK2 MAT2A FA2H DBN1 LPA ATE1 HDLBP ILDR1 LIPE SLC51A GPHN SCTR PTGR3 TXNL1 TNKS2 CELA2B NT5DC4 OPRPN RDH13 GK3 CYP1A1 TNKS PPP1R3E ACOT6 ITIH6 PCBD1 CYP21A2 SH2B2 PPA2 FABP5 LRRC75B GARS1 VAT1 SLC2A14 B4GALNT3 CYP1A2 APOBEC3A MIEN1 GSTA4 CTH LARP6 NPVF NMUR1 IKBKE MIIP SNIP1 FOXO1 SIRT4 GSTT2B OR4E2 IMPDH1 PAOX AHSG OGDH MMUT ACSL1 USP14 ARHGEF4 HSD11B2 TST INPP5K SULT4A1 IDH3A MEGF9 PEDS1 UGT2A1 HEMK1 SDSL PNPLA8 MRPL54 NAMPT MLNR PPARG SEC16B NPB CYP26A1 AZIN2 HSD3B1 ODR4 PCYOX1 DHFR TRIT1 MTHFD2 DDT CMIP ACSF3 STEAP4 DGUOK ACOX2 JMJD8 NUDT14 CFHR2 FAR1 QRFPR NOCT RCAN3 DCAKD SIRT3 GPAT3 UNC5C SLC35B1 CROT TYMP SCARF1 PPM1L GSTM3 TM4SF20 LGMN MOCS1 MRGPRX4 PAPPA CISD2 CA5B ACOT8 SLC2A13 CHDH DPT OAZ1 SERHL2 CAPZB PEX5 GSTO2 FTCD CELA2A MTNR1A GGTLC1 CRH UPRT GATB ABCD2 RARS1 CAT LDHB ADSL ABCC6 TMEM184B SARDH SUGCT CTU2 RIMKLB SQSTM1 LYPD2 TFEC MYDGF CCDC144A PPP1R3G SEPHS1 BCKDHA NADK LCN15 BDH2 FADS1 BSCL2 PLIN1 ADIPOQ AFG1L ATXN2 BBS1 YARS2 EPHX2 STOML2 KRT32 BEX1 CBL COX4I2 GSR CHAC2 ADSS2 CHI3L1 SETMAR RRM1 MSMO1 CLPS ACOT11 NIT2 AACS ACSL5 ELOVL4 ADA MMADHC FIBCD1 IARS1 PAEP PCED1B GET1 KDM8 CEPT1 ACAD8 PACS2 SLC35A1 PRDX5 FFAR3 ANGPTL3 AKR7A2 CES2 PFAS ACYP2 CD101 SLC35D2 CHRNA9 SSTR1 SLC25A19 NR2E1 LGALS13 ITPKC PPIG APOA1 NXPH3 MRAP2 GLYATL2 MC5R SLC16A13 ABCC2 MBTPS2 GLTPD2 TARS1 MGST3 OSBPL3 PRLHR HAO2 RBFOX3 ABHD12 LSS NME1 BRS3 MBOAT4 NME2 ADRB2 METTL2B DTYMK PPAT DDAH2 CRHBP PUS1 IDH3B ABHD8 HAL ART4 OMA1 ANKRD18A TXN2 CEL MCEE FNDC3B PLA1A AKR1C2 SGMS2 ABCC5 MGST2 KSR2 NME4 TM7SF2 ACSM2B SEPHS2 ABCC8 STK3 NT5C2 H6PD EFEMP1 CIDEA PDK4 SLC27A5 MOGAT2 ACOT7 HAO1 CKMT2 CSHL1 ADAD2 OVGP1 MCAT HCRT SAA1 MVD CDV3 AWAT1 ACOT1 GLOD5 RAB8B TALDO1 REG1A GGA2 LRP1B GSTZ1 ELOVL6 NXPH2 NMNAT3 GIP PLA2G2F KAT6B METTL13 SLC17A2 IRS4 SELENOP PITPNM3 LPIN1 SRM PTGES3L-AARSD1 SLC16A1 LIFR FABP4 CTRL SLC5A6 PRKAB2 PDP1 WFDC3 XYLB ACP6 CTPS1 RPS19BP1 GHRL ELOVL2 GLYATL3 SCT RAMP3 MPLKIP ADH1C MDH2 DDHD1 MOCOS TBC1D10A ABAT PPARGC1A NR1I3 SLC13A5 DLD NR1H4 PPP5C PRDM13 CA12 ALDH3B2 TP53I3 MTAP G6PC2 FAM3D CPB1 CHI3L2 SUCLG1 LIPC IGFBP1 LGALS12 ENDOU PLD5 GPAT4 ACSL4 CAV2 PEX7 SYAP1 PITPNM1 THNSL2 LPCAT4 UCKL1 SERPINB11 DCPH1 SCP2D1 CGB3 ATIC ANGPTL8 ETNK2 ABITRAM FETUB APOBEC3B PYCR2 ABCC3 DHDDS PCCB PLPBP EIF6 GDA NARS2 NR2C2 SERPINA1 UPB1 EPYC ABCB11 ACOT4 RMI1 APOBEC3G MSRA ME3 PLPP5 ACP4 ABHD6 SERPINB3 PLP1 PLA2G10 IGFBP4 PLB1 CCDC57 BSDC1 IFIT3 VARS2 ALDH8A1 PSG7 UCN2 CEBPA
Column: pcbi.1005816.s021.xlsx-gene_com5-ENSG00000167693
Caption: **S8 Table**  Ensemble IDs of all genes in T2D-PLN community 5.(XLSX)  Click here for additional data file

Genes (216): CYP4A22 CRHBP KCNJ11 MSRB3 APOBEC3B HMGCS2 GUCY2C BAG3 SLC25A21 FMO1 CCDC57 EHHADH UGT2B11 PTPRD CREB5 PRTFDC1 ADHFE1 ACADM STARD10 APOBEC3F SLC2A2 ART3 SCN3A ANGPTL3 MSRB2 LRP3 UCN UGT1A5 NPBWR1 SAA1 KMO GNAS CSH2 OXCT2 HNMT SOAT1 LDHD INS ABCB5 PRSS3 MTARC2 CYP2C19 MCHR1 FGGY CYP4F11 PNPLA7 LRG1 HSD17B6 DNASE1L2 CPT1C FABP3 GRB14 DAO LIPH SQSTM1 TMC6 SIRT3 FTO GK2 MAPRE3 ALDH9A1 IDE IQGAP3 RETSAT ABCG8 ABCC12 ACOX3 MTHFD1L NR1I3 HABP2 INSR FMO2 IDH2 CEL SLC16A4 SLC25A2 SERPINB5 PPP1R3B ADIPOQ MTNR1B PRG4 FAH MMUT SRR PER3 ABCB9 ABCA8 SLC2A6 AOC3 GCKR NT5C1A SLC22A1 PPP5C PLIN1 HCRTR1 GPD2 CES5A PEX11A CTRB2 PPARG SLC17A5 AGPAT2 PSG9 SLC6A8 UPB1 IAPP MGST1 DHDH RBP7 PHGDH ACADVL CAT PITPNM2 ABCC8 OSBPL5 LMNA SLC25A15 SLC5A6 TXNRD2 OPA3 UCP2 CEBPA QRFP PCSK9 SGMS2 HIP1R SLC27A5 HAL ADCY10 CDADC1 HMGA2 DSG3 FOLR1 IDH3G CISD2 PLA2G3 CTRB1 ABCD1 TNFRSF19 MYO7A P2RY13 SORCS2 SHMT1 SLC2A4 SLC2A7 CUZD1 LPL ADH4 CBR3 ENPP3 NT5C1B RMI1 HACD2 HEMK1 PRKAG3 TM4SF5 QPCTL NEIL1 SLC19A1 STARD5 PTGIS SPINK1 SHPK ALDH1B1 FIBCD1 ARL11 TARS1 CARS1 ABCA12 BCO1 OSBPL1A MTO1 INSL4 SERPINA9 MTHFS FETUB PNLIPRP1 GPAT4 SERPINB4 SERPINB11 HADH SLC2A8 VARS2 AGAP2 SEMA5B TIMELESS UGT2B15 CAD GRP ART4 CYP26C1 PEX5 CSAD HSD17B2 CYP2D6 CRTC3 TRIT1 CYP3A5 PLB1 GLUD1 LPIN3 HNF4A HYI MC4R RLN2 PLA2G4F LIPE SERPINB12 ABCG5 ACADSB MTAP ACOXL ACMSD OPRPN QRFPR ECHDC2
Column: pcbi.1005816.s022.xlsx-set_genes_T2DPLN-Unnamed_2
Caption: **S9 Table**  Sets of known and candidate T2D-risk genes within the T2D-PLN Community 5.(XLSX)  Click here for additional data file

Paper: PMC5667928
